Paper: PMC9849898
Gene lists read by software from the paper's tables and supplementary files (Rummagene). Names were converted to human gene symbols, whatever the organism studied; row order is not kept.

Column: Table_2.xlsx-Table_S2_172_DEGs-Table_S2_The_172_differentially_expressed_genes_in_GSE1919_and_GSE55235
Caption: Click here for additional data file
Genes (169): ABCC3, ACKR1, ADCY7, ADH1B, ADH1C, ADM, AGTR1, AKR1B10, ALDH5A1, AMPH, ANGPTL7, ANK3, ANOS1, AOX1, APOD, ATF3, BCL6, BLNK, BTC, BTN3A3, CCL20, CD180, CD4, CD52, CDH11, CDKN1A, CDO1, CDON, CEBPD, CFI, CLDN5, COL1A2, CORO1A, CPA3, CPVL, CSN1S1, CSRP2, CX3CR1, CXCL3, CXCL8, DDIT4, DDX3Y, DEPP1, DOCK4, DUSP2, DUSP5, DUSP8, EPYC, ETS2, FADS1, FAM107A, FCGR3A, FKBP5, FLRT2, FOSB, FOSL2, FOXO3, GABRB1, GADD45A, GADD45B, GAMT, GAP43, GLRX, GPM6A, H1-10, H1-2, HERC4, HK3, HLA-DMB, HLA-DQA1, HMGB2, HPGDS, HSPA1A, HSPA6, ICAM1, IFRD1, IL1B, IL1R2, IL6, INHBB, IRAG2, ITGB2, KDELR3, KIF11, KLF6, KLF9, LAMA2, LCK, LDLR, LIPA, LMOD1, LRRC17, LTC4S, MAFF, MAOA, MARCKS, MDK, ME2, MGAT4C, MMP1, MMP9, MNDA, MT1X, MTHFD2, MXRA5, MYC, NCF1, NDC80, NELL1, NFIL3, NID1, NID2, NPAS2, NR1D1, NREP, OSBPL3, PIGA, PIM1, PLA2G15, PLAAT4, PLIN2, PLK2, PLPP3, PLXNC1, PPP1R15A, PTHLH, PTN, PTPRC, PTX3, RAC2, RBPMS, RPS4Y1, RRAD, SCG2, SCRG1, SDC4, SELL, SEMA3A, SEMA3C, SERPINE1, SIK1, SLC19A2, SLC23A2, SLC2A3, SLC6A3, SLC7A5, SORL1, SPRY2, STC1, STMN2, SV2B, SYT17, TAC1, TIMP4, TK1, TNFAIP3, TNFRSF11A, TRIL, TRIM14, TSC22D3, TTC3, TYMS, VCAM1, VEGFD, WASF3, WIF1, ZBTB16, ZFP36L2, ZNF135

Column: Table_2.xlsx-Table_S2_DEGs_in_GSE1919-Table_S2_The_differentially_expressed_genes_in_GSE1919_use_limma_package
Caption: Click here for additional data file
Genes (544): ABCC3, ABL2, ABLIM3, ACACB, ACKR1, ACLY, ACSL1, ADAM10, ADAM28, ADAM8, ADAMTS3, ADAMTSL3, ADCY1, ADCY7, ADGRB3, ADGRF5, ADGRV1, ADH1A, ADH1B, ADH1C, ADIPOQ, ADM, ADORA3, AFM, AFP, AGA, AGPAT2, AGT, AGTR1, AKR1B10, ALDH1L1, ALDH5A1, ALG13, ALOX5, AMPD1, AMPH, ANGPTL7, ANK3, ANKRD7, ANOS1, ANXA13, AOC2, AOC3, AOX1, AP1S1, APBA1, APOA1, APOBEC3G, APOD, APOL1, AQP3, ARHGAP5, ARK2N, ARMC8, ASCC3, ASIP, ASPA, ASTN1, ATF3, ATF4, ATF5, ATF6B, ATP1A1, ATP4B, ATP5F1B, ATXN7, AVPR1A, AZGP1, B3GALT2, BCAT1, BCL6, BIK, BLNK, BMP5, BMPR2, BRINP1, BTC, BTN3A3, C14orf132, C17orf75, C1orf21, C22orf31, C6, C9, CA12, CALB2, CCL13, CCL14, CCL15, CCL19, CCL20, CCNB1, CCNB2, CCNC, CCNE2, CD180, CD27, CD2BP2, CD3D, CD4, CD48, CD52, CD79A, CDC42EP4, CDH11, CDH2, CDKN1A, CDKN2A, CDO1, CDON, CEACAM6, CEBPD, CELF2, CEMIP, CEP112, CETN2, CETP, CFI, CHD1L, CHI3L1, CHRDL1, CHRFAM7A, CHRNE, CHST2, CIT, CITED1, CKAP2, CLDN10, CLDN5, CLK1, CLMN, CMKLR2, CNR1, CNTNAP2, COL1A2, COL8A1, CORO1A, CORO2A, CPA3, CPSF6, CPVL, CRISP2, CRYAB, CSN1S1, CSRP2, CTH, CTPS1, CX3CR1, CXCL10, CXCL2, CXCL3, CXCL8, CYB5A, CYLC1, CYP27B1, CYP2C18, CYP2C19, CYP4B1, DDIT3, DDIT4, DDO, DDX3Y, DEPP1, DES, DHFR, DHODH, DHX34, DHX57, DNAJB5, DOCK4, DPYD, DUSP2, DUSP4, DUSP5, DUSP8, DUX1, DYRK3, EFNA1, EGR2, EPCAM, EPHA4, EPHA7, EPYC, ERVW-1, ETS2, FABP2, FABP4, FADS1, FADS2, FAM107A, FANCC, FAP, FASN, FBLN2, FBXL2, FCGR1A, FCGR3A, FCGR3B, FCN1, FDX1, FKBP5, FLRT2, FOSB, FOSL2, FOXM1, FOXO3, FPR3, FSTL3, FUT5, FUT9, G0S2, GABPB1, GABRB1, GABRR1, GADD45A, GADD45B, GAL, GALNT10, GALNT18, GAMT, GAP43, GBE1, GDF15, GFER, GINS1, GLRB, GLRX, GNLY, GP5, GPC3, GPD1, GPM6A, GPM6B, GPR65, GTF2A1, GYG2, GZMA, H1-10, H1-2, HBA1, HBB, HDAC9, HDC, HEBP2, HERC4, HEXB, HK3, HLA-DMB, HLA-DOB, HLA-DQA1, HLA-DRB4, HMGB2, HP, HPD, HPGDS, HSPA12A, HSPA1A, HSPA6, HSPB6, ICAM1, ICOS, IFRD1, IFT70A, IGFBP6, IGH, IGK, IL17A, IL1B, IL1R2, IL2RB, IL2RG, IL6, INHBB, INSIG1, IPO8, IRAG2, IREB2, IRF8, ITCH, ITGA5, ITGA7, ITGB2, ITPKC, JCHAIN, KAZALD1, KCNA3, KCNS3, KDELR3, KDM5D, KIF11, KLF4, KLF6, KLF9, KRT18, LAMA2, LAS1L, LBP, LCK, LDLR, LEPR, LILRB4, LIPA, LIPE, LMAN1, LMOD1, LONRF1, LPL, LRRC15, LRRC17, LRRC32, LST1, LTB4R, LTC4S, LUZP2, MAFF, MAOA, MAP1B, MAPK11, MARCKS, MATN3, MBTPS2, MDK, ME2, MFAP4, MFGE8, MGAT4C, MINAR1, MMP1, MMP3, MMP7, MMP9, MN1, MNDA, MRC2, MS4A2, MSANTD3-TMEFF1, MT1X, MT2A, MTHFD2, MTUS2, MVD, MXI1, MXRA5, MYC, MYF5, MYL3, MYOC, N4BP3, NAMPT, NCF1, NDC80, NELL1, NET1, NFIL3, NID1, NID2, NIPAL3, NIPSNAP1, NKX2-5, NMI, NOS1, NPAS2, NPR1, NR1D1, NREP, NUP58, OLFML1, OLR1, ORAI2, OSBPL3, P2RY14, P2RY6, PALM, PAPPA2, PAQR4, PARP4, PATJ, PCK1, PCLAF, PCYT2, PDE8B, PDK4, PDZRN3, PFKFB1, PHF14, PHKB, PIGA, PIM1, PIM2, PINLYP, PLA2G15, PLAAT4, PLEK, PLIN1, PLIN2, PLK2, PLPP3, PLXNB1, PLXNC1, PNPLA2, PPARG, PPP1R15A, PRIM1, PRKAR2B, PRKG1, PROM1, PRUNE2, PSD3, PSG9, PSMB9, PTGDS, PTHLH, PTN, PTPRC, PTPRCAP, PTX3, RAB6B, RABGAP1L, RABL3, RAC2, RAD51B, RARRES2, RARS2, RBM38, RBPMS, REPS2, RGS19, RHBDD3, RHOB, RIMS3, RIPOR2, ROBO1, RPS4Y1, RRAD, RSAD2, S100A8, SCD, SCEL, SCG2, SCGN, SCN2B, SCRG1, SDC1, SDC4, SEL1L3, SELL, SELP, SEMA3A, SEMA3C, SEMA5A, SERPINA3, SERPINA5, SERPINE1, SERPINE2, SERPINI2, SH2D1A, SHANK2, SHC2, SIK1, SLC19A2, SLC22A3, SLC23A2, SLC25A20, SLC27A2, SLC28A2, SLC2A3, SLC2A4, SLC39A14, SLC6A3, SLC7A5, SMR3B, SOCS1, SORBS1, SORL1, SP110, SPIB, SPRY1, SPRY2, SPTLC2, SRPX, SSPN, SSX2IP, ST8SIA1, STAT1, STC1, STMN2, SULF1, SV2B, SYCP1, SYN2, SYNE2, SYT17, TAC1, TBC1D31, TBKBP1, TCHH, TF, TFR2, TGM2, TIMP4, TJP2, TK1, TLE3, TLR3, TLR5, TM4SF4, TNFAIP3, TNFRSF11A, TNFRSF17, TNFSF11, TNNI1, TNP2, TPX2, TRIL, TRIM14, TSC22D3, TSN, TTC3, TYMS, TYRO3, UHRF2, USP9Y, VCAM1, VEGFA, VEGFC, VEGFD, VGF, VNN2, VPS41, WASF3, WHAMM, WIF1, WNT5A, XYLB, XYLT1, ZBTB16, ZFAND5, ZFHX2, ZFP36L2, ZFP37, ZNF135, ZNF79, ZNF862, ZWINT

Column: Table_2.xlsx-Table_S2_DEGs_in_GSE55235-Table_S2_The_differentially_expressed_genes_in_GSE55235_use_limma_package
Caption: Click here for additional data file
Genes (492): ABCA3, ABCC3, ABLIM1, ACADL, ACKR1, ACOT7, ACP5, ADCY7, ADH1B, ADH1C, ADM, AGTR1, AHR, AKR1B10, AKR7A2, ALDH5A1, AMPH, ANG, ANGPTL7, ANK3, ANOS1, AOX1, APOB, APOD, APOE, AREG, ARHGAP22, ARHGAP25, ARHGAP6, ARHGEF9, ARL4A, ARL4C, ARRB2, ATF3, ATF7IP, ATM, ATXN1, BCL6, BDKRB2, BGN, BHLHE40, BLNK, BNIP3, BRD4, BSCL2, BTC, BTG1, BTG2, BTG3, BTN3A1, BTN3A2, BTN3A3, BZW1, C2, C4A, CAPG, CBLB, CBR1, CBR3, CBX6, CCL20, CCL25, CCL3, CCL4, CCN1, CCR5, CD14, CD180, CD2, CD28, CD37, CD4, CD52, CD74, CD82, CDC42EP3, CDH11, CDH19, CDK5, CDKN1A, CDKN2B, CDO1, CDON, CEBPA, CEBPD, CFI, CH25H, CHD1, CHIT1, CHST7, CIITA, CITED2, CLDN5, CLEC3B, CLU, CNOT8, COL1A1, COL1A2, COL3A1, COL5A1, CORO1A, CPA3, CPVL, CRABP2, CRIP1, CRY1, CSF1R, CSF2RA, CSK, CSN1S1, CSRP2, CTSS, CX3CR1, CXADR, CXCL3, CXCL8, CYBA, CYBB, CYP3A7, DAB2, DDIT4, DDX21, DDX3Y, DEPP1, DLGAP5, DNAJB1, DNALI1, DNASE1L3, DOCK4, DPT, DPYS, DPYSL3, DUS4L, DUSP1, DUSP2, DUSP5, DUSP8, EDNRB, EGFR, EGR1, EIF1, EML1, EMP1, EMP3, ENC1, EPB41L2, EPHA3, EPHB2, EPYC, ETS2, FADD, FADS1, FADS3, FAM107A, FAM47E, FBP1, FCGR3A, FDXR, FGFR4, FKBP5, FLNB, FLRT2, FMNL1, FMO1, FOLR2, FOSB, FOSL1, FOSL2, FOXO3, FOXO4, FSCN1, FUCA1, GABARAPL1, GABRA4, GABRB1, GADD45A, GADD45B, GALNT1, GAMT, GAP43, GAS2L1, GCH1, GCHFR, GJA4, GJA9, GLRX, GNG7, GPM6A, GPR183, GPR4, GRIA2, GRM1, GRN, GSTZ1, GUCA1A, H1-0, H1-10, H1-2, HAS1, HCK, HERC4, HIBCH, HIRIP3, HK3, HLA-DMB, HLA-DOA, HLA-DPB1, HLA-DQA1, HLA-DQB1, HLA-DRA, HLA-DRB1, HMGB2, HNMT, HPGDS, HSD11B1, HSD11B2, HSPA1A, HSPA6, HTR2B, ICAM1, ICAM3, ID2, IER2, IER3, IFI27, IFI30, IFIT1, IFRD1, IGLL1, IKZF1, IL11RA, IL15RA, IL1B, IL1R1, IL1R2, IL6, INHBB, IRAG2, IRS2, ISLR, ITGAM, ITGB2, ITGBL1, ITPKB, JUN, JUNB, JUND, KCNA1, KCNJ5, KCNK3, KCNN4, KCNQ1, KDELR3, KIF11, KIF1C, KLF6, KLF9, LAIR1, LAMA2, LAMA3, LAMA4, LCK, LDLR, LGALS1, LGMN, LIF, LILRB1, LILRB2, LIPA, LIPC, LIPF, LMOD1, LOXL1, LRP3, LRRC17, LTB, LTC4S, LY86, MAFF, MAOA, MAP3K8, MARCKS, MARCO, MCL1, MDK, ME2, MEST, MGAT4C, MMP1, MMP13, MMP9, MNDA, MSR1, MT1G, MT1H, MT1X, MTHFD2, MTSS1, MXRA5, MYC, MYH4, MYOM2, NAGPA, NAIP, NAP1L3, NBL1, NCF1, NCOR2, NDC80, NDUFB7, NEDD9, NELL1, NEUROG3, NFIL3, NFKB2, NFKBIA, NID1, NID2, NKX3-1, NKX3-2, NOS3, NPAS2, NPRL2, NQO2, NR1D1, NR4A1, NR4A2, NREP, NUDT1, OAS1, OLFM1, OSBPL3, P2RX7, P2RY2, PBXIP1, PCOLCE, PDE4B, PFKFB3, PHC2, PHKA1, PIGA, PIM1, PKIA, PLA2G15, PLAAT4, PLEC, PLIN2, PLK2, PLK3, PLPP3, PLS1, PLXNA2, PLXNB2, PLXNC1, PMAIP1, PNMT, PNRC1, PPIC, PPP1R15A, PPP3CC, PRSS23, PSG7, PSPH, PTGS1, PTGS2, PTHLH, PTN, PTPRC, PTPRF, PTPRO, PTX3, RAC2, RAG1, RALGPS1, RAMP2, RARG, RBPMS, REN, REST, REV3L, RGS1, RGS16, RGS2, RGS3, RHOBTB3, RPGR, RPS4Y1, RRAD, RRM2, RRS1, RTN1, SAA1, SCG2, SCRG1, SDC3, SDC4, SELE, SELL, SEMA3A, SEMA3C, SEMA4D, SENP3, SERPINE1, SIAH2, SIK1, SLC16A7, SLC18A2, SLC19A2, SLC23A2, SLC2A3, SLC37A4, SLC5A6, SLC6A3, SLC6A8, SLC7A5, SMN1, SNRPA1, SNX17, SOCS3, SOCS6, SORL1, SOX13, SPEN, SPON1, SPRY2, SRD5A1, SSR4, ST8SIA4, STAB1, STC1, STK17B, STMN2, SV2B, SYK, SYT17, TAC1, TBXAS1, TDO2, TEAD3, TFRC, TGFBR3, TGIF1, THBD, THBS1, THBS4, THY1, TIMP1, TIMP4, TK1, TM4SF1, TMEM106C, TNC, TNFAIP3, TNFRSF11A, TNFRSF11B, TNFSF12, TOB1, TOP2A, TPSAB1, TPSB2, TRAF3IP3, TRIB1, TRIL, TRIM14, TSC22D3, TST, TTC3, TTLL1, TYMS, TYROBP, UAP1, UCP2, UGCG, USP46, VAMP8, VASH1, VAV1, VCAM1, VEGFD, WASF3, WIF1, YBX3, ZBTB14, ZBTB16, ZBTB43, ZFHX3, ZFP36, ZFP36L2, ZKSCAN7, ZNF134, ZNF135, ZNF74
